Source: Rummagene, which extracts columns of genes from supplementary tables. Genes are given as human symbols even where the study used another organism, and not in the table's order.

Genes (28): ABCA4, CA4, CERKL, CLCC1, CRB1, DCUN1D1, EYS, FAM161A, FSCN2, IMPDH1, MERTK, NR2E3, OFD1, PDE6A, PDE6B, PRCD, PROM1, PRPF3, PRPF31, PRPF8, RGR, RPE65, RPGR, SEMA4A, SNRNP200, TOPORS, TULP1, USH2A
Column: 13023_2023_3003_MOESM3_ESM.xls-Sheet1-Additional_file_3_Pathogenic_variants_detected_by_droplet_digital_PCR_ddPCR
Caption: Single ddPCR detected the mutation in two patients, with variant allele frequencies of 7**3**  Additional file 3. Pathogenic variants detected by droplet digital PCR (ddPCR)

Paper: PMC10762806
